Paper: PMC10334452
Gene lists read by software from the paper's tables and supplementary files (Rummagene). Names were converted to human gene symbols, whatever the organism studied; row order is not kept.

Column: main.pdf-7-6
Genes (12): TP53 PIK3CA ARID1B ALK SMARCA4 LRP1B ARID1A ERBB2 MET EGFR SMARCB1 ARID2

Column: main.pdf-8-Gene
Genes (12): RET TP53 LRP1B ARID1B KRAS ROS1 ARID2 PIK3CA EGFR ERBB2 ARID1A ALK

Column: main.pdf-9-Gene
Genes (11): ERBB2 KRAS LRP1B PIK3CA ALK SMARCB1 RET SMARCA4 EGFR TP53 ROS1
